Paper: PMC4346117
Gene lists read by software from the paper's tables and supplementary files (Rummagene). Names were converted to human gene symbols, whatever the organism studied; row order is not kept.

Column: 12885_2015_1077_MOESM1_ESM.xls-S3-Unnamed_2
Genes (296): RALGAPA2, NYNRIN, UBR2, ATRIP, SEMA3E, YLPM1, C12orf60, MAN1B1, COL20A1, GIPR, TESPA1, ASXL2, LAX1, PHKB, ABCB9, CBLN3, ZGRF1, ZFYVE19, FASN, SSR3, TMC1, COQ9, ELP3, PPP3CA, TMTC1, AGPS, HNRNPDL, SHROOM4, HPS6, CERKL, MDC1, TDRD6, DMWD, PCDH17, ZNF536, ZSCAN22, OXSM, HTR2B, TRDN, EIF1AX, CTSG, CRYBG2, NPTX1, TRIP11, WNK3, PRRC2A, MDN1, MFSD8, AFF2, ZFAT, MYO1F, MECOM, ETV2, DOCK6, HEMK1, IGSF22, ZNF831, SHOX2, B3GLCT, D2HGDH, MORC3, ISL1, OR10W1, HPS5, GRHL3, IK, COL4A3, NOTCH2, TLR7, CFAP221, CUL4A, KIF13A, PRKCQ, PMEPA1, EPG5, ZBTB22, ZMAT1, UBFD1, TOMM5, TFEC, TRABD2B, HOXC9, SPINK6, CALCRL, TLR2, ASZ1, TPCN1, MTX3, PRDM9, OIP5, TMCC1, ANO5, TMEM131L, CNN3, CPD, POLR1F, HPCAL4, DAAM1, ZBTB11, TRAK2, PLB1, MAPK15, TAS2R60, TMPRSS7, RASSF4, DENND4C, TRPV5, DUSP12, RGS1, BNC2, ZNF691, TERT, ITLN2, TYW5, VWA5B1, TMEM150C, SORT1, USP8, EEF1E1, KHDRBS2, CERS5, ERICH3, PAN3, FADD, NCAPD3, LRFN5, GNL1, ZNF777, SLCO3A1, CHPF2, IL10, OSBPL6, VPS35L, ZNF557, DYNC2I1, NBEA, ZFHX3, FZD4, RNF157, CMYA5, TG, RBM19, HOXD11, CDK6, PPP6C, TEX15, MUC13, HACE1, GABBR2, TBCEL, FOXA3, AHRR, LTAP1, DBH, HSPA12B, SSC4D, GSPT1, MECP2, CYFIP1, ACOT11, CWH43, IRAG1, UBASH3A, LIMK2, FAT3, CSRNP3, ARNT2, CADM2, PLEKHG2, BEND2, SORL1, CSMD1, LRCH2, PAQR8, NEK9, MFSD1, TAS2R42, AKAP5, PCSK1, VANGL2, PEX5L, ZMYM4, RNF7, GPD1L, SOX11, SLC39A10, WDR35, GAS2L1, EIF4E3, ADAMTSL3, ABI2, TP53, ZNF248, DICER1, C2CD3, ZSWIM8, SGK2, N4BP2L2, KCNF1, AFDN, HSPG2, FNDC7, RAB6B, CNKSR2, RAPGEF4, IMMP2L, C14orf93, TMEM182, ACTR3B, POU2AF2, MYH7, DUS3L, NRDC, TAL1, GADL1, DNHD1, STAT6, RIPK3, GOPC, TUBB4B, VIRMA, EIF4E1B, RNF222, HECW2, QPCT, HDAC2, CARNS1, USP24, WAC, ANKRD40, KIF14, NSD1, RASL11A, FCHO1, NCOR2, CHST10, OR51I2, CUX1, PDE3A, DCHS1, ATP6V1C1, SNX4, IRX2, RARRES2, RYR1, GPS1, SLC37A3, MRPL17, CYFIP2, PDE4B, COL6A5, WASF3, MUL1, STAB2, OGFRL1, CDH11, ADAM7, PCGF5, AOPEP, TTN, LRRK2, TCEA3, TIRAP, MEP1B, ZEB2, KCNT2, SPIC, YOD1, CRYL1, SLC22A11, NIPAL4, SLITRK3, LBH, CDH3, POGLUT1, SLF2, EYA1, FMO1, ZNF609, SPRR2B, XG, MSRB1, SPATA31F1, VAPB, NOD1, ARHGEF6, SCN8A, SMCHD1, DUSP9, COL7A1, OR52J3, ABL2, DISP3, TJP3, ZHX3, GPR45

Column: 12885_2015_1077_MOESM1_ESM.xls-S5-Unnamed_2
Genes (20): ABCB5, SLC6A18, STARD13, PADI1, MYO9A, PLEKHG1, TRIOBP, PNPT1, SERPINB10, XIRP2, RFC1, KIDINS220, ARSK, PABPC1, CBS, YIPF1, HEXB, AIFM3, DGKG, INSRR

Column: 12885_2015_1077_MOESM1_ESM.xls-S6-Unnamed_2
Genes (9): TP53, ITLN2, CTSG, KIF13A, ARNT2, SPIC, IRX2, SLCO3A1, CDH11

Column: 12885_2015_1077_MOESM1_ESM.xls-S9-Table_S9_Somatic_copy_number_alterations_in_22_druggable_targets_reported_in_the_TCGA_project
Genes (22): IGF1R, MAPK15, MECOM, AKT1, CDK2, ERBB2, VEGFA, RICTOR, STAT4, POLB, TERT, AKT3, RPTOR, RHEB, EPCAM, ERBB3, NOS3, STAT1, HSP90AB1, KRAS, CCNE1, MSTN
